Paper: PMC12562378
Gene lists read by software from the paper's tables and supplementary files (Rummagene). Names were converted to human gene symbols, whatever the organism studied; row order is not kept.

Column: genes-16-01220.nxml-Table_2-Gene
Genes (5): SVIL STOX1 FOXD4L1 FOXD4L5 C1QTNF9

Column: genes-16-01220.nxml-Table_4-Gene
Genes (6): SVIL STOX1 FOXD4L1 FOXD4L5 HOXD8 HS6ST1
